Gene lists read by software from the paper's tables and supplementary files (Rummagene). Names were converted to human gene symbols, whatever the organism studied; row order is not kept.

Genes (16): CCN1, CLK1, DUSP1, DYNC1H1, EGR1, FKBP10, FOS, ID1, ID2, ID3, KDM3A, NABP1, OSR1, PTMA, TUFT1, WNK1
Column: ijms-18-00786.nxml--Gene_Expression_Changes_in_U118MG_Glioblastoma_Cells_after_PK_11195_Exposure_for_different_Time_Periods
Caption: 2-Cl-MGV-1 significantly affected a small number of genes primarily related to gene expression regulation. **Table 5**  Dose dependent changes in gene expression of U118MG cells due to exposure 2-Cl-MGV-1Up-regulated genes ↑FOSZFP36DUSP1Down-regulated genes ↓TUFT1

Genes (13): CCN1, CCN2, CXCL8, DUSP1, EGR1, FOS, KDM3A, MYC, MYLIP, NFKBIZ, PTGS2, SGK1, TUFT1
Column: ijms-18-00786.nxml--Unnamed_1

Genes (10): ATF3, CCN1, CXCL8, DUSP1, EGR1, FOS, FOSB, MYLIP, PTGS2, SGK1
Column: ijms-18-00786.nxml--Unnamed_2

Genes (24): ATF3, BCL6, CCN1, CCN2, DDIT4, DUSP5, EGR1, EGR2, ERRFI1, FILIP1L, FOS, FOSB, GADD45A, GBP1, ID1, ID2, ID3, KLF6, PTGER4, PTGS2, SGK1, SRF, TRIB1, TUFT1
Column: ijms-18-00786.nxml--Unnamed_3

Genes (14): ACTG1, ATOH8, CXCL8, FHL2, GBP1, ID1, ID2, ID3, MYLIP, NEXN, SLC3A2, SMAD6, SOX4, TXNIP
Column: ijms-18-00786.nxml--Unnamed_4

Genes (27): ASNS, ATF4, BEX2, DDIT3, DDIT4, EEIG1, ERRFI1, FOLR3, IGFBP1, IGFBP5, MYLIP, NUPR1, PCK2, PDE5A, PHGDH, PLEKHF1, PSAT1, RGS4, SLC1A5, SLC3A2, SLC6A15, SLC7A5, SPRR2D, TGIF1, TRIB3, TYMS, UHRF1
Column: ijms-18-00786.nxml--Unnamed_5

Paper: PMC5412370
